Paper: PMC5938236
Gene lists read by software from the paper's tables and supplementary files (Rummagene). Names were converted to human gene symbols, whatever the organism studied; row order is not kept.

Column: 12276_2018_88_MOESM1_ESM.docx-0-Gene
Caption: RT reagent kit (Takara). The primers used in our study are listed in Table S**1**  Supplementary Table
Genes (5): GAPDH, SLC8A1, SLC8A2, SLC8A3, UCHL1
